Paper: PMC3706446
Gene lists read by software from the paper's tables and supplementary files (Rummagene). Names were converted to human gene symbols, whatever the organism studied; row order is not kept.

Column: pone.0067801.s013.xlsx-Sheet2-Unnamed_27
Caption: we found 214 genes were enriched in both melanocytes and RPE but not iridophores (**Table S6**)  Melanocyte & RPE Shared. Genes expressed by both melanocytes and RPE with an RPKM 2-fold greater than iridophores, and 8-fold greater than whole embryos. (XLSX)  Click here for additional data file
Genes (197): IGSF21, FLVCR1, TMEM98, TUFT1, PRKAA2, IGSF9B, UBE3D, CDH6, TMEM229B, IGFBP7, CCN2, MAB21L2, FTO, SERPINE3, SLC9A5, STRA6, DIPK1C, COL11A1, MTMR3, LETM2, ERLIN2, LRP2, LOXL1, JUN, CIB2, COL2A1, COL4A6, ARHGAP6, TMEM72, CDH2, ABCG4, FOXO1, P3H1, AADAC, FGFRL1, FBLN2, SELENBP1, TMEFF1, NOP9, EHD4, EPHX1, RSPO2, SLC3A2, SNX25, ACKR3, CCN1, SARDH, COL9A3, CADM3, RDH13, COL9A2, SLC7A2, CYFIP2, MB, CYRIB, SLC41A1, PLEKHA7, LMO7, SCRN2, COL9A1, CAMSAP3, ZFP91, SLC6A17, AHCYL1, CSPG5, OGG1, SUSD2, NRXN1, SPATA20, NRP1, UNC119, TYRP1, KRT222, MATN2, CRACR2A, BRD3, SLC16A4, HMX1, PRICKLE3, PDSS1, CYP27A1, AS3MT, COL4A5, LAMP1, SLC24A5, TRH, PIR, RORA, PLCD4, MTA1, SLIT2, NEDD9, IQCB1, ADRA2B, CCDC85C, MCF2L2, S1PR1, RBM47, RDX, FZD7, EPHA2, HES6, FGFR4, GPD1L, ISOC2, HSPA12B, HES1, DAO, ASB4, MXD3, LDB2, EYA1, SLC7A3, METTL1, OCA2, CBS, CD276, TFE3, GCSH, PTPN13, ANGPTL4, PKDCC, CD63, ADGRL2, POLM, PRXL2A, CLDN5, AMER2, ARHGAP29, PAH, RDH8, STC2, SGK1, ACSL3, CRIM1, SAPCD2, GNA13, CNNM2, GREM2, DCT, DRC11, OTX2, FGGY, NT5C2, SLC38A11, SIX3, LNX2, SLCO5A1, EPHA7, COL8A2, TBC1D12, IGSF9, PIP4P1, NAPRT, PKP3, DUSP8, ANKRD46, RASSF8, VIT, MAB21L1, TFRC, FABP7, TRIM16, SLC24A4, CNMD, GSTK1, ACY1, ALDH3A2, RND1, BEST1, WNT9A, SLC4A5, ILDR2, PARD6A, CD9, TSPAN3, SGIP1, HYCC1, SFRP1, DENND4A, CDKN1C, MEIS2, MITF, USP54, INPP5K, SEMA3D, FGFR3, IRF1, TM6SF1, SLC22A5, VAT1, IQSEC1, GLI3, KATNA1, SH2D4A, NOG, FAAH2

Column: pone.0067801.s013.xlsx-Sheet2-Unnamed_28
Genes (16): HES1, JUN, MITF, MEIS2, IRF1, RORA, HES6, FOXO1, OTX2, TFE3, GLI3, MXD3, MTA1, HMX1, SIX3, ZFP91
